Paper: PMC8269062
Source: Rummagene, which extracts columns of genes from supplementary tables. Genes are given as human symbols even where the study used another organism, and not in the table's order.

Column: fimmu-12-692569.nxml--Protein
Caption: C4B, C8 and factor B, and regulators (vitronectin and factors H and I) ( **Table 2**)  Dataset and abundance values of the proteins identified in the anaphylactic endothelial subproteomeHBBHBDHRGHBAHEMOCFAHAPOHCFABCO3SAA4AFAMAACTCXCL7PEDFTSP1PROSPGS1PLMNFA9FBLN3AMBPCFAIKAINA1AG2CO4BPGRP2LG3BPCO2FA10CO8BLBPHABP2VTNCPROCFLIP1ESM1EMC3FINCCYR61MFAP2GLYGTHSD4CO4A1MMRN1CO4A2FBN1
Genes (28): AMBP, APOH, C2, CCN1, CFB, EFEMP1, EMC3, ERVMER34-1, ESM1, FBN1, FN1, HABP2, HBB, HBD, HRG, LBP, MFAP2, MMRN1, PGS1, PPBP, PROC, PROS1, SAA4, SCN2A, SERPINA3, SERPINF1, THSD4, TNIP2
